Gene lists read by software from the paper's tables and supplementary files (Rummagene). Names were converted to human gene symbols, whatever the organism studied; row order is not kept.

Genes (5): CAT, CGA, GGCT, GLYAT, TSHZ1
Column: Table2.XLSX-Sheet2-Unnamed_6
Caption: Click here for additional data file

Genes (5): GAA, GLS, GLYAT, GUCY2C, SERPINA1
Column: Table2.XLSX-Sheet2-Unnamed_50
Caption: Click here for additional data file

Genes (5): AGT, GGCT, GLS, GLYAT, TAT
Column: Table2.XLSX-Sheet2-Unnamed_56
Caption: Click here for additional data file

Genes (5): CAT, FBN2, FLVCR2, GCA, GCG
Column: Table2.XLSX-Sheet2-Unnamed_63; Table2.XLSX-Sheet2-Unnamed_64
Caption: Click here for additional data file

Paper: PMC9549137
